Paper: PMC8078519
Gene lists read by software from the paper's tables and supplementary files (Rummagene). Names were converted to human gene symbols, whatever the organism studied; row order is not kept.

Column: KRNB_18_1875680.nxml--Sensor
Caption: the 5′ end of RNA, recognizing molecules terminated with 5′-triphosphate or 5′-diphosphate groups [36,38,39] (**Table 1**)  Types of viruses and viral PAMPs to be recognized by various RNA sensing mechanismsRIG-IFlaviviruses (Hepatitis C Virus – HCV, Japanese encephalitis virus) [15]MDA5Paramyxoviruses (Sendai virus) [20]Rhabdoviruses (Rabies virus) [17]LGP2Flaviviruses (HCV) [34]TLR3Picornaviruses (poliovirus) [59]TLR7Flaviviruses (Dengue virus) [74]TLR8PKRIFIT1Rhabdoviruses (VSV) [28]IFIT2IFIT3Phenuiviruses (Rift Valley virus) [28]IFIT5NLRP1NOD2
Genes (13): IFIT5, IFIT2, RIGI, TLR8, TLR3, IFIT1, IFIH1, NOD2, TLR7, NLRP1, IFIT3, EIF2AK2, DHX58
